Paper: PMC4267263
Gene lists read by software from the paper's tables and supplementary files (Rummagene). Names were converted to human gene symbols, whatever the organism studied; row order is not kept.

Column: fimmu-05-00630.nxml--Phenotype
Caption: infections and cancer when virus-dependent depletion reduces CD4+ T cell counts below critical thresholds (**1**)  Phenotype, characteristics and functions of relevant human T cell subsetsBCL6T-betGATA-3PU.1RORC2FOXP3?
Genes (6): CCR6 CCR7 CXCR3 CXCR5 ITGAE PTGDR2
